Paper: PMC6993336
Source: Rummagene, which extracts columns of genes from supplementary tables. Genes are given as human symbols even where the study used another organism, and not in the table's order.

Column: 13073_2020_712_MOESM1_ESM.xlsx-Table_2-Unnamed_0
Caption: SNP array data were excluded, and the revised baseline true-positive dataset contained 479 CNVs (44**1**)  Additional file 1: Table S1. Details of the high-quality true-positive CNVs from SNP array and the exome validation status. Table S2. List of exons in disease-associated genes that were excluded based on a mean mappabilty score of 0.75 or less. Table S3. Details of the CNVs used for false-discovery rate estimation against WGS data. Table S4. Details of the ES false negatives and SNP array false positive CNVs. Table S5. Details of CNVs that overlapped 10 SNPs in the SNP array and reviewed for determining false-discovery rate against SNP array
Genes (317): A2M ABCB1 ABCB4 ABCC6 ABCD1 ACAN ACO2 ACTB ADGRE2 ADH1B ADH1C AK2 AKR1C2 AKR1C4 ALDH7A1 ALG1 ALG10 ALMS1 AMELX ANKRD11 ANOS1 AP1S2 AP2S1 APOL1 AQP7 ARL6IP1 ASCC1 ASS1 ATAD3A ATM ATP1A2 ATP5F1E B3GAT3 BANF1 BCAP31 BCR BMPR1A BMS1 BPTF BRAF BRCA1 CA5A CACNA1C CALM2 CCL3 CCL3L1 CD209 CDC42 CEL CES1 CFC1 CFH CFHR1 CFHR3 CFTR CHCHD2 CHEK2 CISD2 CLCNKA CLCNKB CNGA1 COL4A2 CORO1A COX10 COX20 COX6A1 CPAMD8 CR1 CRYBB2 CRYGD CSNK2A1 CYCS CYP11B1 CYP11B2 CYP2A6 CYP2B6 CYP2C19 CYP2C9 CYP2D6 CYP3A5 DDX11 DHFR DISC1 DNAJB6 DNAJC19 DNM1 DPY19L2 DUOX2 EIF2S3 EIF4E ELMO2 EWSR1 FANCD2 FCGR2A FCGR2B FCGR3A FDPS FLG FLNC FTH1 FTL GBA1 GCSH GGT1 GH1 GK GLDC GLUD1 GNAQ GOSR2 GPHN GPX1 GUSB GYPA GYPB HBA1 HBA2 HBG1 HBG2 HERC2 HMGA1 HMGB3 HNRNPA1 HNRNPDL HNRNPK HNRNPU HP HS6ST1 HSPB1 HSPD1 HYDIN IDS IFITM3 IFNL3 IFT122 IGBP1 IGF2BP2 IGLL1 IGSF3 IKBKG IMPDH1 IQCB1 ISCA1 ITCH KIAA0586 KIF4A KIR3DL1 KMT2C KNL1 KRT14 KRT16 KRT17 KRT18 KRT5 KRT6A KRT6B KRT6C KRT8 KRT81 KRT83 KRT85 KRT86 LARP7 LDHA LHB LYRM4 MAP2K2 MAPK8IP1 MLLT10 MRPL3 MSN MSTO1 MTAP MTHFD1 MUC5B MYH2 MYH3 MYH6 MYH7 MYH8 MYO5B NCF1 NDUFAF2 NDUFB3 NDUFV2 NEB NEK2 NF1 NHP2 NLGN4X NONO NOS2 NOTCH2 NPC1L1 NPM1 NT5C3A NUS1 OCLN ODAD2 OFD1 OPCML OPN1LW OPN1MW OTOA PCCB PDSS1 PET100 PFN1 PHB1 PHC1 PHKA1 PI4KA PIEZO2 PIK3CA PKD1 PKP2 PLG PMS2 PRODH PROS1 PSMA6 PSPH PTEN PTPN11 PTPRQ PYROXD1 RAC1 RAD51 RANBP2 RBM8A RBMX RDX RERE RHCE RNF216 RP9 RPGRIP1L RPL10 RPL15 RPL21 RPL26 RPL5 RPS10 RPS14 RPS19 RPS23 RPS24 RPS26 RPS27 RPS28 RPS29 RPS7 RPSA SBDS SCN9A SDHA SDHC SDHD SEC63 SELENON SFTPA2 SGCE SIN3A SLC25A15 SLC33A1 SLC6A8 SMARCE1 SMC3 SMN1 SMN2 SMS SNRPE SON SPECC1L SPTLC1 SSX1 STAG3 STAT5B STOX1 STRC SUCLA2 SUMO1 SYT14 TAF1 TBX20 TBXA2R TECR TEX11 TKT TMEM231 TMLHE TPI1 TPM3 TRAPPC2 TRPA1 TRPC6 TSFM TTN TUBA1A TUBB2A TUBB2B TUBB8 TUBG1 TYR UBB UGT2B17 UNC93B1 USP18 USP8 VPS35 VWF WDR45 WRN XIAP YY1AP1 ZNF141 ZP3
